Paper: PMC12002947
Gene lists read by software from the paper's tables and supplementary files (Rummagene). Names were converted to human gene symbols, whatever the organism studied; row order is not kept.

Column: main.nxml-Table_3-Substrate
Genes (7): CD36, GSDMD, MAVS, MC1R, MTDH, SLC8A1, STAT3
